Gene lists read by software from the paper's tables and supplementary files (Rummagene). Names were converted to human gene symbols, whatever the organism studied; row order is not kept.

Genes (5): CD1A DCC CDKN2A CCNA1 NDN
Column: 12885_2015_1806_MOESM1_ESM.docx-1-Gene

Paper: PMC4628358
